Paper: PMC4218890
Source: Rummagene, which extracts columns of genes from supplementary tables. Genes are given as human symbols even where the study used another organism, and not in the table's order.

Column: cin-13-2014-125.nxml--GENE_SYMBOL
Caption: the authors of the paper “Prognostic features of signal transducer and activator of transcription **3**GRB2CDKN1AARAFNCK2PAK6KRASSTAT3ELK1OIP5*NRASLYNVEGFA
Genes (11): OIP5, CDKN1A, VEGFA, PAK6, GRB2, ARAF, ELK1, KRAS, NCK2, STAT3, LYN
